Paper: PMC8150278
Source: Rummagene, which extracts columns of genes from supplementary tables. Genes are given as human symbols even where the study used another organism, and not in the table's order.

Column: genes-12-00723.nxml--Gene
Caption: benefits [176]. Future implications of breast cancer genes studied using CRISPR/Cas9 are summarized in **Table 6**  Future implications of breast cancer genes studied using CRISPR/Cas9BRCA1BRCA2HER2TP53TP53BP1MKI67CXCR4 and CXCR7MAP3K11CX3CR1CXCR2UBR5MIEN1
Genes (19): ERBB2, MKI67, CDK4, KLK7, MELK, CXCR2, TP53BP1, MASTL, TP53, APOBEC3G, CX3CR1, UBR5, MFN2, KLK5, MIEN1, TNFRSF11B, MAP3K11, MARK4, MFGE8

Column: genes-12-00723.nxml--Protein_Encoded
Genes (14): MFN2, CDK4, TNFRSF11B, ERBB2, CXCR2, BRCA2, MELK, MARK4, MFGE8, KLK7, MASTL, KLK5, BRCA1, CX3CR1

Column: genes-12-00723.nxml--Gene_Studied
Genes (11): TP53BP1, MIEN1, CX3CR1, MAP3K11, TP53, CXCR2, BRCA2, UBR5, BRCA1, MKI67, ERBB2
